Paper: PMC9160368
Gene lists read by software from the paper's tables and supplementary files (Rummagene). Names were converted to human gene symbols, whatever the organism studied; row order is not kept.

Column: Table_4.xlsx-Sheet1-ENST00000417510
Caption: Click here for additional data file
Genes (307): ABAT, ABCA10, ABCB11, ABCG2, ACSL5, ACSM3, ACY3, ADGRF1, ADGRF4, AGXT, ALDOC, ALOXE3, AMPD3, ANGPTL4, APCDD1L, APOBEC2, APOBEC3H, ARHGAP29, ARL14, ARRDC3, ASB2, ASPH, ASXL3, ATF7IP2, ATG2A, ATG9B, AXL, BTNL8, C15orf62, CACHD1, CACNG6, CALHM5, CAPN13, CAPRIN2, CAV1, CCDC88A, CCL22, CD22, CD274, CD68, CD83, CDH10, CEACAM5, CEP19, CFAP44, CHD9NB, CLCF1, CLDN2, CNTNAP2, COL13A1, COLGALT2, CRLF2, CSF2, CUBN, CXCL8, CYTH4, DEPP1, DHCR7, DLL4, DMRT1, DOCK8, DPYSL3, DUSP6, DYRK1B, EAF2, ECM1, EFNB1, EFR3B, EGFR, EGR1, EGR2, EHF, EID3, EMP1, EPB41L4B, EPHB6, ERG28, ERRFI1, ESM1, ESRRG, ETS1, F10, F2RL1, FA2H, FBXW10B, FCMR, FDFT1, FERMT1, FGD3, FGFR4, FLNC, FOS, FOSB, FOSL1, FOXD4L6, FUT3, GALNT5, GALR2, GATA5, GATM, GCNT1, GFPT2, GK, GLIPR2, GOLGA8A, GPAT3, GPR183, GPSM3, GRIN2C, GSDMA, GSTA4, GUCA2A, GZMB, HCAR2, HEY1, HIVEP2, HMGCR, HMGCS1, HNF1A, HOXC5, HSD17B2, ID1, IDNK, IER2, IER3, IGFL1, IGFN1, IL19, IL1RAPL1, IL21R, IL23A, IL24, IL2RG, IL33, IL33R, IL6R, INHBA, INPP5D, INSIG1, IRAK2, ITGA2, ITGB7, JMJD7-PLA2G4B, KCNIP4, KCNJ13, KIF1A, KLF2, KLHDC7A, KLHDC7B, KLHL4, KPNA7, KRT6A, KRT75, KRT81, KRT86, LAMC2, LAT2, LCK, LIMS3, LMCD1, LMO7, LOC102723553, LSS, LY9, LYST, MAB21L4, MALL, MAP2K6, MBOAT4, METAP1D, MMP1, MMP10, MMP3, MOK, MPP1, MSMO1, MT2A, MUC16, MUC2, MUC5AC, MVD, MVK, MXD1, MXD4, MYH15, MYL7, MYLK, NDRG1, NME1-NME2, NPC1L1, NR4A1, NR4A2, NT5DC2, NTSR1, NWD2, ODAM, OLAH, OSCAR, P2RY6, PABIR3, PADI1, PAEP, PAGE4, PAQR5, PBX4, PCSK9, PDE2A, PDZK1IP1, PIM1, PITPNC1, PIWIL3, PLAT, PLAUR, PLCD4, PLEKHB1, PLEKHS1, PLP1, PPARD, PRDM1, PRR9, PRSS35, PSG7, PTK2B, PTPRO, RAB26, RAB27B, RAB3B, RAB9B, RAPGEF3, RASA3, RASA4B, RBBP8NL, RDH5, RGL1, RGS2, RGS5, RHOBTB1, RND1, RPL23A, S100A9, SACK1E, SARM1, SDR16C5, SELL, SEMA3C, SEMA7A, SERPINB2, SERPINB8, SERPIND1, SERPINE1, SFR1, SHANK1, SHC3, SHC4, SLC25A21, SLC27A1, SLC4A8, SLC7A8, SLC9A4, SMIM24, SNAI1, SNCAIP, SOCS3, SORCS2, SOX5, SPRR1B, SPRR2A, SPRR2D, SPRR2E, SPRY4, SPSB1, STC1, STEAP1, SYNE1, SYNJ2BP-COX16, SYP, TAS2R4, TDRD9, TENT5C, TFF1, THSD4, TLR6, TM4SF1, TM4SF19, TM7SF2, TMCC3, TMEM156, TMEM265, TMT1A, TNFAIP3, TNFSF15, TRPV3, TSPAN2, UNC13A, UPP1, VIL1, VRTN, WFDC3, ZBTB32, ZBTB8B, ZC3H11B, ZEB1, ZFP36, ZNF316, ZNF331, ZNF608, ZNF777
